Paper: PMC2515841
Gene lists read by software from the paper's tables and supplementary files (Rummagene). Names were converted to human gene symbols, whatever the organism studied; row order is not kept.

Column: 1472-6890-8-7.nxml--Antibody
Caption: routinely processed tissue was studied. The antibodies and dilutions used are summarized in Table **1**  List of antibodies used for immunohistochemistry of Kaposi sarcomaCD34CD31LNA-1K5CD3CD4CD8CD20
Genes (5): CD34 CD4 CD8A KRT5 PECAM1
